Paper: PMC9151530
Gene lists read by software from the paper's tables and supplementary files (Rummagene). Names were converted to human gene symbols, whatever the organism studied; row order is not kept.

Column: 392_2021_Article_1942.nxml--Gene
Caption: A total of n = **1**  Clinical characteristics of the patients and disease-relevant genetic findingsDSGMYH7–EMDMYBPC3PKP2
Genes (5): DSG1, EMD, MYBPC3, MYH7, PKP2
